Source: Rummagene, which extracts columns of genes from supplementary tables. Genes are given as human symbols even where the study used another organism, and not in the table's order.

Genes (103): GNG12, BCL7A, VCAN, DUSP6, GPR87, RTRAF, FAM107B, TPM1, ITGA2, CSTA, PLEKHO1, MANF, NDUFS5, BEX2, PPP1R14C, ATXN1, TNC, TRIB1, UGDH, PLPP5, SRPK2, MLF1, PRSS23, SPHK1, SH3RF1, CLDND1, NKX3-1, WIF1, TNFRSF12A, ITGAV, PFDN1, ZYX, DSC2, TIMP1, FHL2, PLD3, CTR9, MARCKSL1, CEMIP2, SOD3, PSME4, LAMC1, NFIB, SERPINF1, FAM110C, FGFR1, KRT14, NBL1, MDK, GLIPR1, PALLD, PAIP2, PRAC1, DST, RGCC, THBS1, VCL, AP2B1, UBE2H, DKK3, PAWR, LPAR6, UCHL3, CSRP1, SPATS2L, CALD1, MPZL1, H1-10, DNAJB11, TSC22D2, BASP1, STMN1, CREM, ID4, NPPC, ARID5B, PDLIM5, CPE, MED28, LGALS1, SFRP1, TMEM41B, WWTR1, LIMA1, TCEAL4, SLC25A4, HSPH1, HSPB8, BEX3, FOXP1, GABARAPL1, ELOVL5, CTNNAL1, DEGS1, TXNRD1, RNASET2, ARHGAP29, NRG1, CST3, HSP90B1, ISCA1, ACTN1, FERMT2
Column: PATH-270-481-s002.xls-Table_S1-Table_S1_Genes_with_significantly_increased_expression_in_WIF1_basal_versus_other_basal_cell_subtypes_p_val_adj_0_05_and_avg_log2FC_0_5

Genes (196): MAP2K4, THPO, HOXA10, FGFR3, SPP1, COMMD1, FOXA2, CD200R1, STING1, IL6, HGF, NFKB2, IRF2BP2, SELPLG, IL22, MYH9, ECSIT, TRADD, STRA6, JUNB, NQO1, TXNIP, IL4R, HMGXB4, SRC, DDX17, USP18, UCP1, HNF1B, IL5, RAF1, TREX1, CDH1, INHA, EGF, CDKN1A, DCAF1, ROCK2, CHD1, CD40LG, DOCK8, JAG1, IL36A, INS, SPI1, HSD17B4, TEAD2, IL2, CCL5, TNFSF12, IL17A, RNASEH2B, HBEGF, TLR7, ZBTB10, TNF, CDK9, NRG1, NFKB1, ARHGAP21, CREB1, IRGM, CIRBP, PIWIL4, TNFAIP2, HIF1A, TLR2, SHH, KLF6, HELLS, TGFBR2, RELA, CISH, TNFSF13B, MAFB, BHLHE40, PPARG, JUN, STAT5B, NCOA3, MAPK9, HIBCH, CSF2, AREG, IL1B, SPARC, WNT4, FABP3, TP53, PSMB11, IL1RN, TEAD3, SELP, EFNA1, UCHL1, PDHA1, IL4, VEGFA, MECP2, CMTM3, IL1A, MAP3K7, EPAS1, TNFSF11, FGF2, INPP5D, NR3C2, IL15, TICAM1, STAT3, BMP4, ETV4, CD28, IRF6, CBX5, PPRC1, SENP3, APP, TGFA, MAPK7, KLF15, SMARCA5, SP1, MAPK14, F2, GCG, IL10RA, CD40, NPR1, BAG1, NUPR1, F7, PIK3R1, DCLK1, IFNG, SERPINA1, PEAR1, ESX1, SAFB, CNTF, STAT1, FOXO1, ELAVL1, IL27, MAP3K8, PXDN, TLR4, TAC1, KLF4, SHC1, MFGE8, KLF5, GPER1, MNT, PRKCD, ZMPSTE24, ESRRA, IL11, CLOCK, NFKBIZ, SIAH1, TBK1, PRKCE, IL17C, MAP3K14, CDCA8, KITLG, MARK2, FTO, HOXD10, CTNNB1, SASH1, ACLY, ELK1, YBX1, RIGI, IGF1, CITED2, PGR, GNAQ, CHUK, STAT5A, SMPD1, S100A6, MUC4, CXCL12, CD44, CD38, MAP2K1, TGM2, RPS6KA5, PIN1, MGA, MAP4K1, SSTR2, MYD88
Column: PATH-270-481-s002.xls-Table_S3-Table_S3_Ingenuity_pathway_analysis_IPA_of_upstream_regulators_in_WIF1_basal_versus_other_basal_cell_subtypes_DEGs_with_p_val_adj_0_01_and_log2FC_1

Genes (330): RPS26, H2BC5, PTGR1, CD44, SURF4, G3BP1, AMD1, EEF2, PSAP, RBIS, CTR9, AP2B1, RPL38, CSTA, UGDH, ARF5, KLHL21, BCAM, SMAD3, RABGEF1, MSMB, RRP1, GPX3, ODC1, GFUS, TNFRSF1A, SYNJ2, TMSB10, PUM3, COX7B, DNAJA2, ATP2A2, SEZ6L2, ATF6, RASD1, HOMER1, METTL9, KLF10, MOSMO, GPR87, DCUN1D5, POLR1C, CPXM1, RPL12, TTC3, DAPL1, HES1, PPA1, SEPTIN9, RPS21, LRRFIP2, UCHL3, HAS3, ATP1A1, RARRES2, SAMD4A, DKK1, NAV3, MAP2K3, PLPP5, SIRAL2, SOD3, IRF1, PGM3, NOTCH4, SRM, TMEM41B, SPHK1, TNFRSF21, CYP3A5, FRMD6, MAP7D1, EPHA2, FLNA, PRP4K, MRPS12, GLRX3, TBCA, RGCC, IL6R, MAP4K4, ATXN1, SLC25A37, IFITM1, HNRNPA1, B2M, TAPBP, TSPAN13, UBALD1, EFEMP2, SERPINE2, LGALS3BP, ROMO1, ARHGAP29, CCNC, SFPQ, RPS29, LAMC2, TSPAN1, AXL, RPL39, CCNG1, RAB5IF, EIF3J, NPDC1, MDH1, NDUFS8, APOE, TUSC3, HSD17B12, SDHA, FKBP11, MYO1B, MMP10, SEPTIN10, CD74, OGT, SNRPD3, NPM1, ATP5F1B, PTK2B, MARCKSL1, ITGA2, IFI6, MAFF, STMN1, NFE2L2, TSPAN5, MT-ND6, DNAJC2, LGALS1, MANF, BAZ1A, KRT23, EIF5A, NUTF2, MPZL1, NDUFA3, EXOSC6, UTP11, ETFB, TNFAIP8, DKK3, PTPRE, H2AC8, CDC50B, RDX, TOMM40, RBMX, TUSC1, SMIM14, ZC3H12A, DYNC1I2, PAPSS1, NUCB1, RHOC, UQCC5, NANS, IMP4, KDM6B, PABPC4, KIAA0040, TMED4, CALU, CLDN10, FNIP2, ELOVL5, NRG1, IER3, IL6ST, ATP5MF, SRP19, LRRC59, EGR1, BCL7A, PFN1, MIDN, S100A10, UBE2K, GTF3C6, CRABP2, GOLGB1, PFKP, GLIPR1, ELAVL1, CCL2, PDCD6, NIP7, DCAF13, KDELR2, RGS2, EDN1, ERCC1, FSTL1, NOP56, SLC14A1, MT-ND3, DHX15, GRB7, CCN1, RPS10, NME4, TM2D2, JUNB, RPL36, TIPARP, WIF1, MATN2, PET100, RNF149, ETS1, ITGAV, KPNA2, METAP2, PRDX2, JAG1, RPN1, RRAS2, CPE, GLRX5, KIF21A, PAWR, DNAJB9, TIMM8B, CALR, EXOSC4, BTG2, MEST, SOCS3, PGAM1, C1R, CTSB, ZFP36, MRPL12, APH1A, PPP1R14C, EIF2S1, MT2A, UQCRB, RHOBTB3, PSMD2, JPT1, PRAC1, NDFIP2, CHIC2, EIF5B, SLC4A7, SEC63, RPL37, RTF1, LSR, NFKB2, NAMPT, HLA-A, KRT14, PLEC, ATP5MK, MAP7, VCAN, EEF1E1, TNFAIP1, MGST1, HDLBP, SQOR, TMEM258, SH3RF1, IDI1, MFHAS1, CEMIP2, AKIRIN1, NDUFS5, CREM, MAP4K5, MED4, NDUFB1, MCL1, ARPC5L, LYAR, STEAP1, TIMM10, FOSL1, MDK, TSPAN3, HDAC5, PPP1R14B, CPSF6, GAR1, MYL6B, DHRS7, PSMC4, SSR3, FAT1, TOR1AIP1, LMO7, TRIB1, CFLAR, TUBB4B, SRSF6, CTNNAL1, MAFK, PRSS23, RNASET2, POLR2L, PMAIP1, OAT, MLEC, FKBP1A, SFN, ATG101, PNP, CMTM3, DEGS1, SERPINF1, WDR74, IFNAR2, ATP5ME, SMTN, RPS28, NPPC, VASP, SOX7, PAK1IP1, TPBG, ESF1, BUD31, ALDH7A1, DRAP1, SDF2L1, FAM110C, ZNG1E
Column: PATH-270-481-s002.xls-Table_S4-Table_S4_Genes_with_significantly_increased_expression_in_WIF1_basal_BPH_versus_donor_TZ_p_val_adj_0_05_and_avg_log2FC_0_5

Genes (45): KRT14, RNASET2, STMN1, SPHK1, CTR9, SOD3, PPP1R14C, CTNNAL1, SH3RF1, VCAN, MDK, NPPC, NDUFS5, GPR87, PRAC1, NRG1, UGDH, CEMIP2, ELOVL5, FAM110C, TRIB1, AP2B1, DKK3, RGCC, MARCKSL1, TMEM41B, UCHL3, MANF, MPZL1, BCL7A, PAWR, WIF1, DEGS1, GLIPR1, PRSS23, SERPINF1, ARHGAP29, ITGA2, ATXN1, CREM, PLPP5, CPE, ITGAV, LGALS1, CSTA
Column: PATH-270-481-s002.xls-Table_S5-Table_S5_Overlapping_genes_from_two_comparisons_WIF1_basal_related_BPH_up-regulated_genes

Paper: PMC13728817
